Paper: PMC7902989
Source: Rummagene, which extracts columns of genes from supplementary tables. Genes are given as human symbols even where the study used another organism, and not in the table's order.

Column: jnd-8-jnd200518.nxml--Gene
Caption: Hereditary neuropathies can be common or complex (Tables 1 and **2**)  Overview of orphan, complex hereditary neuropathiesMT-ATP6TYMP2POLG1mtDNA. nDNAL1CAMPLP1ATL1SPASTCYP7B1NIPA1SPG7ALDH18A1KIF5AKIAA1840SPG14ZFYVE26SPG25SPG27KIF1AREEP1SPG36SPG38NTEC19orf12AP4B1TECPR2C12orf65CYP3U1TFGCAPN1nDNA genesNAGADMXL2ARSAGLAMANBAGALCHEXBanemia, thrombopenia, hepatosplenomegalyNPC1, NPC2CTSAMCOLN1nDNAGAAPEX1ABCD1PDXKALAD1HMBSCPOXPPOXTTRRFC1ABCA1SLC52A2SCARB2SORDCB1CMTHFRNARS1SOX10
Genes (46): GAA, AP4B1, SPG11, MTHFR, CTSA, SPAST, GLA, ALDH18A1, SORD, PEX1, MANBA, ABCD1, NARS1, CYP7B1, MCOLN1, ZFYVE26, HEXB, CPOX, MTRFR, SPG7, PPOX, ARSA, TTR, PDXK, RFC1, NAGA, TECPR2, KIF5A, ATL1, GALC, SOX10, NIPA1, PLP1, REEP1, SLC52A2, L1CAM, TFG, ABCA1, POLG, C19orf12, KIF1A, HMBS, MT-ATP6, DMXL2, CAPN1, SCARB2

Column: jnd-8-jnd200518.nxml--Disease
Genes (50): EGR2, IGHMBP2, PRPS1, HSPB1, FBLN5, YARS1, SCN11A, RAB7A, NEFL, AARS1, DHTKD1, SH3TC2, LRSAM1, ATP7A, ATL1, GDAP1, PDK3, AIFM1, MPZ, DST, PMP22, DNM2, HSPB3, PRX, SBF2, NGF, TRIM2, SBF1, DNMT1, FGD4, FBXO38, PLEKHG5, FSCN1, SLC5A7, JPH1, TRPV4, MARS1, NDRG1, FIG4, HSPB8, ATL3, INF2, GAN, REEP1, BICD2, GJB1, MYH14, GARS1, MTMR2, SFN
